Source: Rummagene, which extracts columns of genes from supplementary tables. Genes are given as human symbols even where the study used another organism, and not in the table's order.

Genes (11): RB1, STAG2, PIK3CA, ARID1A, TP53, KMT2D, KDM6A, TERT, CREBBP, KMT2C, CDKN1A
Column: v1.xml-TABLE_A5-Unnamed_0

Genes (12): KMT2D, KDM6A, ELF3, ARID1A, KMT2C, TERT, PIK3CA, RB1, CDKN1A, CREBBP, STAG2, TP53
Column: v1.xml-TABLE_A6-Gene; v1.xml-TABLE_A7-Gene

Paper: PMC11310921
